Paper: PMC5670244 (part 5 of 24)
Source: Rummagene, which extracts columns of genes from supplementary tables. Genes are given as human symbols even where the study used another organism, and not in the table's order.

Column: 41598_2017_15221_MOESM6_ESM.xlsx-GlattOut-Unnamed_43
Caption: The constructed network contained 21**5**  Supplementary Table 5
Genes (1718): RPS28 MYO1F RBM27 ZBTB4 NEDD9 SP140L YAF2 DCP2 UNK ZNHIT1 CD46 MKS1 WDR89 NAT9 TRIM28 GMIP P2RY13 PRKCQ BUB3 IFITM1 REV3L CD58 SBF1 ZMYND11 PHF10 RGS14 MBP MTUS1 CUTA SPG11 TALDO1 IBTK SH3BP5L ZNF225 TUBG1 CDK4 TOMM70 MYH9 PKN1 HENMT1 PBX4 SPPL2B PEMT PACS2 SLC25A5 SLC25A6 COG2 INKA2 KCNE3 PGBD4 PLPPR2 NUFIP1 SNRPF IVD SAMD3 C5AR1 DENND5A RNF220 WDR75 RGS6 SNX11 SLU7 THOC1 ECI2 RAB5C STT3B MYPOP TBL1X CYP4F3 BIN2 RBCK1 RPS27A TWF2 PMF1 UNC13D NRAS TM9SF2 SUPT4H1 PRKCD SLCO3A1 EIF4G3 WAS EXOSC9 ZNF420 VPS54 CYB5R4 LY86 PIP4P2 WDR90 HEATR1 DNAJC13 TRRAP ZMAT2 PARP1 NIPSNAP1 HCAR2 GDAP2 IFRD1 WFS1 DNAAF2 COP1 KCNE1 RETREG3 WDR26 TAF12 SAMHD1 CAPZA2 KLF12 DIPK1A PPP4R1 RASGRF2 MIDN VARS1 PADI4 YES1 SNUPN THRAP3 NOC3L YTHDF3 TRAM2 NCR3 RARS1 PPHLN1 DGCR2 MRPL30 STARD7 FAM169A GGT7 ENTPD1 GEMIN6 FGR PPP1R15A LMF2 RAB21 SHLD2 NEDD1 TMCC3 KMT5B ZNF737 SPOCK2 PTPDC1 PIK3R6 LUC7L SARAF FMNL1 SNAPIN STAT4 RPL23A RHOA TRAPPC1 CEP120 SLC38A1 SLC15A3 SP1 DDX60L C2CD2 GIMAP7 DENND1B TREM1 PLIN3 CFLAR SH3BP2 UBE2V2 SRPRB GUCY1B1 IL5RA SLC29A1 SMARCA4 SARNP RC3H1 NEDD8 METRNL HSBP1 IRF5 TSHZ1 CCDC88C NT5C OTUD5 PPRC1 ZNF451 UFSP2 KLHL2 DNAJB6 COIL DGAT1 ZNF358 ZNF540 KAT6B STAG2 SORL1 IL23A RNF157 LUC7L3 RAB10 UBIAD1 SPAG9 TTC39B HYCC2 GSK3B USP9Y WDR11 SPEN UBE2G1 SEMA3C MGAT1 TNFRSF10B CHST15 EIF2B5 MRPS9 GFER GPALPP1 SMCHD1 TMUB2 DHRS7B TREML2 TAB2 MPI KDM1B FCN1 PPM1A TUBA4A FCGR2A UTP15 EMG1 MYL12B PCBP1 EVL KLHL28 ZDHHC18 PPFIBP1 HGH1 RPL7 BNIP3L ICA1L SMARCAD1 INPPL1 SIRPA R3HDM4 NOP58 ST6GALNAC6 PDE8A DDX39A SP4 PELI1 SPSB3 TAOK2 CDKAL1 SH3BP1 SNX10 PBX2 KIAA0232 CEACAM3 USP5 PCNX3 PJA2 KARS1 GIGYF1 DDX54 SPOPL CETN3 MAP3K7 SLC10A7 MAP3K3 REXO1 TAP1 SEC14L4 RPA3 TMED5 H2AC6 NAE1 CWC27 CDK5RAP1 RAB11A RB1CC1 GDE1 LACC1 MNDA PLXNB2 CA5B PRPF39 ARHGAP25 NACC1 ZNF430 MSL1 ZNF846 MAPK6 IDS ACKR3 PAN2 RRM2B RSL1D1 PSME3IP1 LANCL1 RCBTB2 RBBP8 LY9 PHLPP2 NHP2 NIBAN3 KCTD2 DIMT1 BNIP2 USP36 HMGN3 FASTKD3 RBMX NOP2 ARHGEF2 DDX59 CLDN9 RPL27A TBL2 EXOSC2 STX11 SBNO2 NAGA PDPK1 TBC1D10B TSC22D4 ULK2 FFAR2 POLR2M UBA1 LDLRAP1 RSKR MBD6 RNF144B FRRS1 ATP6V0D1 GTF2F1 CSF3R PAIP2 RASSF5 ZNF671 ZNF674 HELQ SLC35D1 GTF2H4 KIF13A LYSMD3 PPM1D CDA SLC41A3 IRAK4 SUFU LAMP1 MECR OLA1 LLGL1 SRSF9 GBE1 RPS6 SLC43A2 DCTD CWC25 USP47 GCA PAN3 UBXN2B RALGAPA2 QSOX2 PREP ZNF514 UQCRH GOLGA8B TP53INP2 ZNF707 TRAPPC2L NAA25 IGF2R CD82 PANX2 PGK1 HLA-DOA XCL2 LSM7 SRPK2 RNASEL LRRC59 SLC44A2 RIN3 PPP4C RPS20 SLC25A36 ETS1 LMBRD1 SLC30A6 EDEM3 KEAP1 GLYR1 PIP5K1C MTMR3 FCMR RAD54L2 RNF185 TMEM184C TP53INP1 ZNF845 STARD9 NOP14 N4BP1 SNCA RNF181 NIPBL MCCC1 IL6R GLUL FCRL5 ZNHIT6 NRDC TGFBI MARK2 MRPS34 TAX1BP3 ZNF562 DNMT1 SQLE C18orf32 CYB5B PPP1R12A SLC45A4 NIFK REEP4 TPI1 ZFAND1 RARA SLC27A3 COQ10A PDHB TKT UBA3 PAFAH1B2 MAPKAP1 FH IFNGR2 SLC6A6 SDHD RPL10A COPS7B HGS SRSF8 PEAK3 CDC42SE1 STAT6 RASSF3 MACROH2A1 TAF6 IMPDH1 ERAL1 RPL17 ZNF512 CXCR2 PLXNC1 GRB2 NBEAL2 DIS3 PPM1M GIT1 RPL13 SPTY2D1 SCN3A RAB7A LAMTOR3 SRSF10 PXN GALNT4 EP300 LYRM4 SLC35B4 MRPL47 SLC9A1 CMPK1 CYBA BRWD3 SUB1 SAMD4B NSA2 YIPF3 TAB3 HLX MYCL MAPKAPK5 LIN7C VAT1 NCF1 LASP1 CYRIA UTP4 PLEKHB2 KDM3B ITGAX RGP1 SEC61G LPXN TSEN15 TP53RK TOR1A TLN1 UTP20 PRR14 CFAP97 SSBP4 MTRES1 POLR2L TTF2 CAMTA2 YLPM1 MTMR4 MKNK2 DBF4 MTIF2 RNF130 GDAP1 RTN3 XPO5 SRSF3 P2RX5 CD226 TSEN34 ZBTB1 SP3 RGL2 EIF4A2 LAT MYO9B HDDC3 TEFM RBMS1 PLCG2 MCM3AP DDR1 CNPY3 MRPL1 IQSEC1 TESC CCDC25 RPUSD3 ZZZ3 CPPED1 PDCD11 POLR3F RPS4X OSER1 SLC39A14 QKI PKN2 ITK TSEN54 NDUFA12 DENND10 NUMB CYP2D7 PTPN2 SOS2 NFKBIZ OGFOD1 ZNF587 NBEA PRSS23 PRKACB RSAD1 RALB UQCRFS1 WNT10B RPL31 NRM CEACAM4 PDLIM7 ZNF281 ZNF267 CIAO3 FAM120C STXBP2 OSTF1 TOP3B DENND11 NOC2L RPL36A ICAM3 TNFAIP6 STRADB GAPDH UBR2 ZNF738 LONP1 NCF4 SPON2 KLF6 CDIPT CEP19 KATNAL1 UCHL5 LRPPRC MRPL9 GK CNOT3 RNF2 ULK3 GTF3A MAPK13 RP2 RBM7 NUP160 ZBTB33 CDK10 PILRA COL7A1 TIMM50 ZNF551 C8orf33 FAM177A1 GLIPR2 SMC4 CSTPP1 RPS6KA1 HACL1 BCL2A1 MRPS21 NECAP1 SEC23A SHPRH FAN1 RAB8A ZNF248 SCAMP3 TRIM24 KLHL21 ICAM1 TSPAN4 ELP4 MOB3A SREBF1 RHOH VCP FCHO2 TECPR1 LILRA2 VPS13A TIMMDC1 BRI3 KLRK1 PREX1 SGO2 JMJD1C SYT11 METAP1 GABARAPL2 ZNF91 PUS1 KIF18B PNPLA2 ABITRAM MTREX SUSD6 TPRG1L UBASH3A STK40 PHC2 BEST1 CD96 EPHB1 STAT3 DICER1 FBXL20 TAPBP SKIC3 INTS8 NDUFS4 SAMM50 TRAK2 PSMA1 TOLLIP FBXO33 TLR8 PIK3CA WDCP RBM28 HOXB2 PTCH1 MLLT1 TNFRSF10C MOSMO SIAH2 POLR3D FZD6 PRR13 XRCC5 REEP3 NIPAL3 NRBF2 KIDINS220 LRFN4 DAZAP2 PFKFB4 NADK SLC25A44 DHX34 KRIT1 ERGIC2 KDM6B IFT74 OAZ2 RAB35 MAP1LC3B SUPT5H ZNF296 NUP153 PRELID1 CEP68 PRLR RAB11FIP1 ATP6V1B2 GIMAP5 NUFIP2 CREB5 GNL1 SOD1 SYNE1 PPP1R18 DNAJC16 CREBBP KPNB1 DNM1L HNRNPA1L2 GOLM2 RPS15 CXCR1 LIN9 MATR3 EIF4G2 MKRN1 ERCC5 ZFP36 NAA15 PRKCI CCR1 PIK3CB CCT2 DPH5 ZBTB44 RAD23B TMEM33 RNASEK CALCOCO1 TBX21 RAB5B MINDY1 NUP205 NME3 PDE12 C9orf78 INTS3 BAZ2B CDK5RAP2 PGLS PPP1R16B MTRR ZNF578 NSMCE3 UNC93B1 TPMT POU5F1 ZNF628 HNRNPDL TDRD7 GUF1 TAF1D PPP1R3B MTCP1 ATP8B2 MYL6 FGD3 RNF7 PSMD5 PIGQ HCK SCPEP1 CANT1 XPO6 HEBP2 TLR1 KDM6A PHF20L1 DNTTIP1 ZNF148 XRCC6 ST6GAL1 PPP5C GNB2 ZDHHC13 TSPYL5 GAS7 IL33R TNFSF10 LRG1 RAB5IF TGFA MON1B CARNMT1 PRELID3B GNPNAT1 GNS ATXN7L3B BDP1 PLEKHG4 SLC11A1 XAB2 NUP214 CSTF3 PRF1 RPL13A TOPORS ENOPH1 CHMP1B PNKP SENP2 MRPL32 LRCH4 THOC5 GSS PANX1 DDX10 WASHC4 EXOC2 TCEAL1 SSRP1 UQCRB NEU1 SNX13 QRSL1 SESN1 LILRB5 SREK1IP1 CSNK1G2 CYP4V2 IL17RA PEPD RCOR3 CYRIB MAP2K3 DUS1L CSTF2 BBS9 NOA1 CD3D FOXO3 LAMP2 SRP14 SNX3 GPX7 DCAF17 ZBTB42 SKI LILRB4 FCRLA DIP2B APOBR RAP1GDS1 ZBED11 ATXN7L3 TNRC18 RWDD4 MICAL3 STX3 TNFRSF25 PPP1R35 ZEB2 STAT5B LMNB2 PRR14L LBH NBR1 RBMS2 FXR2 CHPF2 QTMAN PPP1R10 GAPVD1 KPNA4 ATR YDJC PDE4A CUL5 ZDHHC20 GLT1D1 MAML1 STXBP5 MCU SLC25A38 XKR8 ATP6AP1 ZNF444 RHOG ATP6V1C1 RASGRP1 YWHAQ NUS1 HIGD2A SEMA4C SMARCA5 RAB27A SAT1 TRAF2 RUVBL1 RASSF2 SLCO4C1 TCIRG1 MSH2 PTBP1 NDUFA11 RICTOR CLASP2 ZFAND6 TMED7 GRINA PLXDC2 IL21R NUP210 PSAP RAB5A THAP5 ZNF414 CMTM1 RGS2 RNF111 KLHL22 DUS3L HDDC2 NFAM1 RASA3 NONO VCPIP1 NECTIN1 EOLA2 MZT2B DHX8 STAB1 PTMA EHMT2 FYB1 OSBPL2 MTM1 RPS27 SDCBP CUL3 EIF4A1 ZNF189 PIM1 RPL24 VPS11 H3-3B LAX1 TULP3 TRMT5 BROX B3GNT8 RPL30 U2SURP TET2 POLR3E EIF1B ITGB2 COPE SLC25A43 NLRC3 GPSM3 SLC37A1 SPCS1 DDX24 CARD6 GRPEL2 KDM4B SCAF11 PGD GNAI3 FTSJ1 TAOK3 STRN4 CARD19 CMTM2 NUP98 SLAMF6 NTHL1 CSE1L UBN1 DPH2 ITFG1 TFB2M PTBP3 PMVK NACA ESS2 RAD50 LPGAT1 MAPKBP1 LTN1 RCN2 PRAM1 PRDX4 TUBB1 NAXD PRPF19 S1PR5 ZER1 TTC7B EPHA4 KANSL3 RPS8 RPL15 MAST3 FBRS RPL7A LRRC61 SDHC NCF2 PSMA4 ZNF550 NSUN2 CAB39 ILF3 RIC8A HDLBP RDH13 METTL16 GPD2 BLTP3B SELPLG EIF5B ENO3 MDC1 RPS3 CHST11 WDTC1 ITSN2 SEC14L1 MED13L MAP2K7 YPEL5 MORC2 GLB1 TPCN2 ZFYVE16 RAB11B MTMR6 ZNF251 CHD6 XPO4 CCDC14 ITPRIP VPS35 ENOX2 DPEP2 ERICH1 RBM23 PM20D2 INO80E PYCARD SDF2 CXXC5 HPS4 TUBB4B THEMIS PLXNA3 MED21 ZMYM1 TSLIG3A NFIL3 TCEA1 YWHAB GFM1 PSMD13 RPL21 ZNF76 RAD21 SLC16A3 MOB1A SLC22A17 PAK1 NCOA2 GAB2 ZFYVE9 PRKAR2B SUPT6H LRRC4 PFDN1 USP1 ING3 ZRANB2 TNFRSF1A SSBP3 FLNB SYNCRIP MYLK3 COXFA4 TOP2A SRGAP2 MED24 PLEKHO2 TMEM144 KIFAP3 USP9X PRMT6 TFEB LRFN1 SLC7A11 ZNF839 NDUFB5 ZNF594 ZBTB35 GZMM MEF2A GPR160 SCYL2 NCOA1 IER3IP1 NEK7 PAQR3 TNFSF14 WDR55 PRKRIP1 AREL1 TM9SF3 OSTM1 NUP188 LRRC41 FBXL13 ZNF572 UCHL3 TRAF7 PSEN1 CHUK TMEM143 XPR1 SLC25A37 UFM1 UBAP1 COX10 PTGDR2 ZNF782 TRIM13 WBP2 NFATC2 CARMIL2 BRD4 HNMT PSMC1 METTL2A NUDT16 RGS19 TARS1 TRAPPC14 CCM2 DYNLT1 PAXIP1 IQGAP1 PRKACA RECK PTPN4 RANBP2 ZNF219 NDUFB2 ZNF706 GNB5 SERPINA1 XPC SERTAD1 RPL35 LIG1 WAC PTGES3 ZC3H6 CHMP2B TPD52L2 LPAR2 POLG2 ZNF516 MGAM GNAI2 BLTP1 ID3 SPI1 SYNJ1 PRKCH SCAMP2 NSMCE4A TNS3 CARHSP1 SAMSN1 NOL11 URGCP ZNF142 LRRC40 VEGFA REPS2 POLDIP3 JMY NOB1 KMT2E LIPA NDUFA6 LBR OSGEP TFB1M CTBS FLT3LG FKBP1A SIGIRR ARHGEF11 SGSM3 RGL4 CRK TMEM167A NPM1 EIF4EBP2 ITGB1BP1 THUMPD1 GCC1 LTB4R UGCG FBXO25 LSG1 LEMD2 TBC1D32 ZAP70 ZGRF1 PRPS2 DNM2 NMD3 KCNH8 PIGP VPS4B SRP72 SSB PHB1 RPRD2 PDCD10 TBX19 UBA5 PPP1R12B ZSWIM6 PRSS33 FLCN HOMER2 PRKAR1A MBTPS2 TMEM214 USP53 ZNF217 RPN2 TGFBR2 WHR1 NCOA5 BAZ1A RNF24 POGLUT3 RBBP7 SRSF11 TTC16 DDX56 MCUB PLA2G6 MRPS12 EXOC8 SMG9 NLRP12 SENP5 IRS2 IL10RB IFITM2 NAP1L1 UBE2W UBQLN1 OTUD1 HINT3 WDFY3 TRAPPC8 REPIN1 TECPR2 PLAAT4 RRP1B EIF5A2 COTL1 DYSF CYTH2 SLC2A3 FAM162A RPL6 FAM53C PHF13 RXRA SLC12A9 NDEL1 NDUFS3 IDH1 PIN1 FPGS MAF RNF19B FCGRT CSF2RB TMEM267 POP7 SLMAP MXD1 ZNF146 OTUD3 DYRK2 PIAS2 TMEM60 LARS2 TTC33 EHBP1 BTN2A1 WWP2 PMM1 NCAPG MORC3 CHSY1 SACS TOR1AIP1 SYTL2 NUP58 GATAD2A NKG7 SERAC1 MAGED2 TMCO1 TSPYL2 FAM120AOS ASB1 SNX25 RSRC2 RPL11 NOL6 LDAH DEF6 ZDHHC16 CDK19 SPTBN1 MAP7D3 COX11 ZNF438 NUMA1 RCOR1 ZCRB1 HDHD2 PANK3 LRP10 RPS19 SPOUT1 USP32 PPP1R8 PTPMT1 WBP11 BSG TXNDC17 PACSIN2 NPEPPS CIRSR ME2 TRIP12 PSMB6 TARBP1 ATP6V1E1 RPS11 ZBTB25 MPHOSPH9 FAM91A1 HACD3 SMC1A SUGT1 ZNF395 MATK PPARD RAF1 ERP44 GPX3 KIF21B ATP6V0B HACL2 GNL3 TRAF5 TMF1 FBL KCNQ5 GSTM4 PRMT7 CRLF3 WDR36 KIAA1586 RGPD6 PPM1B SVIL TNFRSF9 PYGL SUGP2 QTRT1 ZNF844 SLC41A1 TRAPPC2 HAUS4 EHBP1L1 CEP89 SLFN12L NCK1 RAD23A SNRPD2 PSMD3 STIP1 BPNT1 VAMP3 MEGF9 SIGLEC8 PDGFD MRPS33 WDR74 RAB2A PPP3CB CEP20 RPS12 YWHAZ P2RY10 TDP2 FAM120A SLC19A1 VSTM1 RSF1 NOTCH1 RWDD1 TMEM229B RGS18 SH3KBP1 TRAFD1 CXCR4 PPP2R1B ZMYM3 TMTC3 KIF5B WHAMM TPP2 DCP1B BDH2 KIFBP FRAT1 BIN3 HSPA6 TMEM184B CXXC1 VSIR USHBP1 DOK3 FYCO1 STAM2 PSMC3 HBP1 CYCS ZNF678 ZNF322 PCDH9 SPAST MPRIP QPCT TMEM14B PARVB PIK3CD PLEKHM1 MFSD12 FYN PAQR8 PKD1 RPS6KA3 GORAB TMEM71 TYK2 KDM5C LTB4R2 NRIP2 IARS1 FIGNL1 LST1 DCAF12 HAL CEP70 LY96 PATZ1 GIPC1 RNPEPL1 OTUD6B GMCL1 COG6 PI4K2B DDX20 VAMP8 EXOSC7 BOD1 GOPC TFE3 BMS1 OFD1 CASP4 MED28 SH2D1A MAP2K4 RBBP4 ROCK1 DDX47 ZNF623 PTPRK TGFBR3 TAF3 OSBPL11 LDHB TBXAS1 DDX28 LIMK2 LTBR ZNF22 DCTN4 PTEN IPMK IFNGR1 RAD18 RFX1 SCRIB UBE2B OSBPL9 RASGRP4 PLAC8 SIGLEC1 LYST UBE2D2 DAPK2 RPL23 SHMT2 TSPAN18 POLR1F CHIC1 NEK6 HABP4 UPF1 NDUFB7 CSGALNACT2 CARNS1 ZFHX3 RASSF7 DOCK5 MAP1LC3B2 USP3 SRGN SMC5 SAMD8 MRPS30 KIFC2 MCTP1 BTNL8 NUAK2 CMTM6 UNC119 MDH1 HACE1 IP6K1 SMG8 GPHRA RUNX3 CLIP1 ATAD5 MOB4 VASP KCNQ1 RORA TBC1D31 MPV17 STAP1 ZNF10 TMPO SIT1 GPR141 MAPK1 SNX9 MGST1 HOPX PAAF1 CHD9 TPP1 RASGEF1B ADGRG1 PTPN11 TANK CAPZB KLC1 FMO4 LYN RTL8A CCDC91 UBL4A NFX1 SHISA5 RHOF RHOT2 RPL3 RAB12 MDN1 MAP3K12 SLC4A7 ZNF746 KLHL24 IKZF2 PELI2 SSBP1 DCAF13 PAICS SMC2 SHOC2 CTNNA1 EID1 JAKMIP2 GIMAP1 S1PR1 RAB28 DGLUCY ARMC1 NIN RAC1 CCNDBP1 KTN1 HPCAL4 SIDT2 PNRC1 RPL9 DNAJC2 EXOC7 SART1 PPP3CC ZNF568 IMP3 SPNS3 BCKDK MSTO1 RNH1 ELMOD1 MAK SRP68 ZC3H15 BCL3 DUSP12 SEMA4B PPP2R3C PAQR6 PTPRCAP SMAP2 RPL26 NUBP2 GDI1 KRABD3 GOLGA6L9 NSMCE2 CYREN R3HDM1 MTR DROSHA PIGY PINK1 TCEAL4 IL32 MTHFD1 RTTN GNG10 RNF149 NAPB HPRT1 HEXIM1 RYK PAFAH2 FCHSD2 GNL2 RPL22 ZNF600 SSH1 VMP1 FLI1 INO80 VCAN ILF2 PSMA5 SCAP CDK8 SURF1 ZNF644 MRPS15 POLA1 OSCAR SECTM1 SYMPK CARD8 MTF1 LMNB1 PTCD3 SGSM1 NINJ1 ULK1 JDP2 GMFG PSMC2 VEZF1 ZDHHC2 EXOSC10 ZNF518A NUCLEOLIN NR1H2 MAP3K4 TMEM107 RTF1 LCN10 CLNS1A GNA13 LONRF1 HSPA9 SLFN13

Column: 41598_2017_15221_MOESM6_ESM.xlsx-GlattOut-Unnamed_45
Caption: The constructed network contained 21**5**  Supplementary Table 5
Genes (1693): MKRN1 CSF2RA GTF3C3 ABRAXAS1 VPS54 WNT10B WDR20 LY86 RNASEL FARS2 FES ZNF770 ENTPD1 N4BP3 IL23A CYREN SNX24 KATNA1 TCIRG1 SLC22A23 PTPMT1 BDP1 DPH3 PRKD2 IL6R LAMP1 PSMD8 MAEA PARP15 MAPK14 MAP3K11 SNAP23 OGG1 SLA POM121 NBR1 SECISBP2 ITGA2B MRPS21 PEX10 YWHAQ SAMD9 OS9 PLEKHG5 UPF3A NUMA1 USP47 VPS37B CCDC91 TOP1 USF3 ZNF189 MED21 FCHO2 NDUFB6 MTA1 TREM1 TMEM184C CMTM6 SHISA5 RTL6 TMBIM6 CDK5RAP1 SLC7A6OS RICTOR WIPF2 PDLIM7 TIGD2 GNPNAT1 PGK1 TINF2 TMEM127 SSRP1 FAM114A1 PPP1CC RAC1 MICU1 BKGD IVD TCEA1 MSN MLKL TM9SF2 PPP6R1 NLRP3 MAP2K4 PAX5 SLC12A6 PTPN14 FBXO11 ZRANB2 GNS RAB10 DAPK2 NAP1L1 BCCIP LRBA SLC9D1 ZFP3 MSTO1 TIMM17B TARBP1 RNF149 MOSPD3 ZNF224 TDP2 ZC3H11A GMPS SLC43A2 PTPRA NDUFB8 DBF4 SCYL2 MED20 RPRD2 RALGAPA2 CYP2U1 FXN HGH1 TAF4B DDX39A SFMBT1 THAP11 CHD6 ZNF594 SENP7 SVIP DDX18 MAF1 PRKCQ MLXIP SSR4 ATP6V1B2 ZNF91 EID1 FMNL1 STAT4 NUP93 PYGL PINK1 IQGAP1 RPL31 SP1 NARF RAB11B UBA52 MVP TCF20 C5AR1 ITPKB PLCG2 RPLP1 GDI1 BIN3 PPRC1 KIF13A KIAA0825 UBASH3A IKBKG SPAST C10orf88 KCND1 RGMB RLIM TSC2 NCF2 FAM162A N4BP1 ZNF577 MXD1 MSL2 USP16 PDHB POLR3E OSGIN1 CEP57 NOA1 UTP20 PILRA SDF4 HERPUD2 OSTF1 CD96 POLR1C HIPK1 RUVBL2 MCM8 RAB13 RARA PRKAR1A WDR89 STAG2 DNAJC3 CMTM1 PREB PSMC3 DEF8 MCM3 ZBTB47 NADK2 ZBTB25 ZNF10 GRB2 BICDL1 IBTK ZYX MRPL42 SMC4 CAMTA2 C8orf33 STX11 MYADM TTLL4 RNF126 SUCLG1 PLCG1 EXD3 TMCC3 MIX23 MBNL2 HCAR2 CAMKK2 RC3H2 VASP RAB1A TSEN34 PHF5A MORF4L1 CEP70 CCNDBP1 MAP3K5 POLR2M DDX19A SMC2 PHKA2 RPL29 TUBB PIK3CG TFEC OSBPL8 USP36 STARD5 IL32 STAT6 WWP2 TFE3 PKIA ZFYVE16 SCRN1 CYP4V2 MAGED1 WDR75 MAMDC4 ZNF772 ENOPH1 CCAR1 NMUR1 DGCR8 MAU2 GPBP1 ZNF516 FRY RUBCNL PFDN4 SMARCD2 PRAM1 FLOT2 ST6GAL1 XRN2 ITFG2 XPO4 BCL2A1 ZNF680 RRM2B TOMM70 SLFN12L PSMA6 SAMD4A ZNF526 ITGAM PREX1 ZFP36L2 NIN PTP4A1 PSMB3 MTRES1 NUBP2 SUSD6 SLAMF6 DNM1L KRI1 SLC4A7 VRK2 DHX15 HRH2 EXOSC2 PHF12 TERF1 FAM120A TRIM33 DOCK5 ITPRIPL1 RLIG1 HAUS2 RAB5IF PYHIN1 ITPK1 CBLB GRN ILF3 OSTM1 ZNF587 RAB1B FKBP15 TRMT5 ZBTB35 DAPK3 XRCC4 ZMYND11 CSF2RB RPL9 DHFR2 TULP4 CASD1 NUCLEOLIN ZSCAN30 SCRIB YOD1 TMEM115 FCAR POU5F1 ZNF33A SRSF4 BNIP3L ETS1 RAB3D CNOT3 ZHX1 RAB5B CCDC102A PFKL GK SLC33A1 TRAPPC2 MOB1A UBXN2B CORO1C SELPLG GALNT4 MINDY1 NSMCE1 ZFHX3 VPS37A ZNF219 SOS2 PPP1R16B FURIN PRPF39 ZHX2 SEC14L4 TET3 OSER1 MTCH1 RNF141 CENPH R3HCC1 NOP14 PRSS23 CHMP2A PISD PRR13 SNRPG EIF2B4 THOC2 RAB20 NONO DPY19L4 MPI PELI1 NCLN KCTD12 USP12 HEXB ZNF664 S1PR3 PPIH EPS15L1 IFT74 MCTP1 SPG11 RBAK PDXK POMGNT1 OCIAD2 MRFAP1 IDS TARP PAXIP1 NR1D1 ATP6AP1 MFSD8 LBH NINJ1 COX11 RALB ETV6 GIGYF1 JDP2 ZNF512 HAUS6 NCOA1 DECR1 ITPRID2 SUMO3 MYL12B F5 S1PR1 VAV1 NIBAN1 IL17RA NKIRAS2 EDRF1 PSMA2 PDCD10 ETS2 GATAD2A CKAP5 PLEKHF1 SDC3 H1-2 BUD31 ITPA RPS6 CMAS NSUN2 NECAP1 RASSF3 CD2AP CLIP1 DIP2B DCTPP1 PHF14 NUP205 HSDL2 TMEM167B PUM3 SLC1A5 TRA2B RNF44 CWC25 TET2 RPS4Y1 SNX5 TK2 PRRC2A UPF2 NFIL3 RAB5C JMJD1C SPRYD4 SH3BGRL3 MTMR3 PFDN6 MTMR10 FMNL3 ZNF574 RNF121 POLR2E OTX1 TLE4 POLR3A MBOAT7 LMO7 RABIF PBLD NUP214 DOP1A ARID3B ZNF106 THOC7 METTL16 RSF1 TMEM59 TRAF5 OSGEP ITGB3BP NANOS1 NDUFA9 CEP43 CPSF6 SCNN1D CXCR2 PFKM RAB39B ZNF777 SETX EVL GCA TPP2 TMF1 INSR PRR14 SNUPN STMN3 ZFP14 SLC7A6 RADX MARK2 TWF1 BROX NACA ZNF398 E2F3 GLE1 SERPINE1 USP19 RBMS1 RPS14 CEP290 SBDS ROCK1 WDR90 CERS2 MARF1 EVI2A LY9 PIK3CD PSMB2 NAGPA HAL STK39 SBNO2 RANGAP1 TRMT1 GIMAP7 STAT3 GABARAPL2 KRR1 RAB39A NRBP2 LYSMD3 RSL1D1 RFX5 PLXNA2 TBL1X SNX22 MDM2 MIA2 ZNF469 H2AZ1 SNX10 UBE2E2 ZNF687 WDR45 DOCK8 KCTD13 NOTCH1 FHDC1 GNA15 CCDC14 ZNF487 NCBP2 NPEPPS SSNA1 SKIC8 AIRIM KDM4B HNRNPR HECA ICOSLG ZC3H4 RPS6KA4 RASSF5 DOCK10 TCL1A TMEM97 PRKCI R3HDM4 SRSF3 SUMO1 SCARB2 NDUFAF4 TSG101 CBFA2T2 TBC1D8B PPP1CB SLC2A3 EI24 HMBS EIF1AX TRAF1 PRMT1 DCAF1 NADK HSF2 NDUFA11 MRPS14 UBE2G1 ZMYM2 PITPNA MBOAT2 PKN2 TBX21 ZEB2 SLC25A34 MOB4 JAK1 NEK7 KDM2B ARL1 RPL30 IPO9 SPAG9 PAIP2 PPP1R3B MACROH2A1 EDEM2 SDHD LARS2 FBXO46 BMX FBXL3 OSBPL11 SUMF1 ZNF821 ZNF584 KDM5C LIMD1 NFIX MNDA ZFP28 EIF4A2 PLXNC1 PHC2 HNRNPA1 VSIR GNA13 NOLC1 CLEC2D NEMF PLEKHG2 LZTFL1 THTPA CWF19L2 UGP2 MRFAP1L1 FPR1 NFX1 WDR27 ZNF507 GPR157 SPARC SYNJ2BP RASGEF1A NDUFV2 MADD PPP4C HEATR1 PRSS53 PTEN WSB1 RAB8B SLFN13 CRTC3 REPS2 NOG SETD1B MEI1 SLC41A1 WDFY3 DGAT2 NFAM1 B3GNT9 RNF19B GPX3 TFDP2 METTL4 TLK1 GOLGA8B ZFP36L1 YES1 LZIC NOP58 FBL SPIN3 SELENOI HNRNPAB PLEKHM1 KIAA0232 ZNF260 GNB2 GBGT1 SPINT2 SPCS2 CCPG1 ZNF20 EPHB1 AREL1 KRAS TIMM17A HINT1 PSMD13 PDE7A SRRT GAPVD1 SELENOO RPL7A ZNF652 DROSHA STRN4 RFX7 SULT1A1 CNPY3 FFAR2 RFX2 SULT1B1 CLEC7A ZNF22 GPRASP1 LASP1 INPP5D LUC7L3 HLX TBCE RPL6 RPL3 HBP1 NR2C1 DCUN1D1 EXOC1 NAA38 P2RY13 YTHDF3 KLHL3 RAB33B TIMCC SSBP1 OGFR MAP3K2 SOCS4 NDUFS4 GFER MSL1 VIPR1 QTRT1 PAQR6 KXD1 SMARCA4 STN1 UNC13D PAQR8 FCRLA TNFRSF1A MPP1 PACSIN2 MYSM1 ITGA5 MAGOHB GEMIN6 SNX4 TOP2B TMEM126B METTL2A PRELID1 TADA3 RPL26 MAST3 PGBD4 RLF MATR3 FBRS PRSS33 SLC2A4RG GLIPR1 RAB40C USP9Y JPT1 HEG1 HNRNPK TTC3 BOD1 TRIM14 CAPN7 DMTF1 RPS11 CSTF3 RPS4X FCGRT ZNF486 ZNF711 SCAF1 ZNF510 ZNF75D WDR18 RPL19 EXOSC10 SF3B3 CCM2 ENTPD5 IMPDH1 NUP98 RPL13A RPL17 TLN1 GPS1 POLR2A C6orf89 SLC38A1 CEACAM3 SVIL RPL23 S1PR4 NUP188 LRRK1 POP7 WAC RPS12 FBXO33 TRAPPC12 NSDHL CCDC25 SLC25A24 CYCS PPWD1 PCNX2 LONP1 HSD17B11 PCF11 FANCF RPUSD4 THAP6 SIDT1 RFC3 MBNL3 RGS19 ZCRB1 LRP10 IKZF4 IER3IP1 VMA12 P2RY10 RFFL ZNF654 PHF20L1 YAF2 DBNL DCAF13 UBAP1 MYLK3 FAM169A MAGT1 PTPRE GLOD4 IL18RAP NAA25 ZNF337 SORL1 STX3 PRKCD DET1 CDC123 POGLUT3 RTN4 RBM23 TNRC18 PITPNM1 SATB1 SNRPC COP1 FBXL13 DLAT ZNF561 GZMM GOPC MANSC1 ATP6V1E1 MIIP CXCL16 KNOP1 RB1 SIT1 FLOT1 COX10 JMJD6 KLHL2 SCYL1 IFNGR1 HNRNPDL SNTB1 RP2 EHD1 NTHL1 NUCKS1 SNRPA1 LYN SEMA4F CSTA FOLR2 SYF2 TRIM44 GADD45B TPX2 SP3 OAT GSPT1 EXT2 HMGCS1 CTDSP2 SLC15A4 EXOSC8 HPSE WDR46 SLC15A3 INPP1 ZMPSTE24 NOL9 PLXDC2 MGAM KLHL36 GABARAPL1 USP32 GMIP H3C4 PRP4K RPL15 SNAP29 TPP1 YPEL5 SOD1 MX2 H2AC6 KIF23 BID DCP2 ICAM2 PRKCH NCK1 DAZAP2 SNX18 FCER2 FRAT2 PBRM1 NUSAP1 XPO6 GTPBP1 EIF2AK3 HRH4 TLR8 CD3G FAM120AOS RASGRP1 RAB27A CBX1 SIRPA PAOX UBE2W TBC1D25 ATG3 RNF130 SHOC2 PA2G4 SH3BP2 SLIRP ZPR1 GIT2 FARSB TAF5L NDUFV1 SCO2 SKP2 GMPR2 RFTN1 GLUL TMT1A ZC3H15 TMEM161B GTF2H4 CDK8 TDRKH PRPS1 USHBP1 BAZ2B RUFY1 ZCCHC3 PTCD2 MED13 REM2 PRKACB ATR KPNA4 PSMB7 TNFRSF25 MED18 LPCAT3 RAB14 CNOT8 ROGDI RYBP RNF13 ATXN10 RPLP0 KDM6A SND1 FRA10AC1 USP48 PPP1R3E HCLS1 PLBD1 FANCM RAD21 ZNF644 ZNF749 LPCAT2 SFXN5 TOR1AIP1 PPP2R3C IFITM2 NOP2 MFSD6 ZBTB7B RBP7 MTX2 MED24 USO1 FCGR2A NUP50 ADGRG3 RPUSD3 YIPF3 C9orf72 BAZ1B DUS1L WDTC1 FOXO3 TTC7A SLCO3A1 SPI1 ZC4H2 WAS CARD11 DYRK1A RAB11A SEMA7A DNAJA4 IMP4 ATP6V0B TBC1D10B CYRIB TMEM94 BCAP29 UBE3A SLC25A32 MRPS35 ISYNA1 FOXJ2 TIMP2 ZNF746 BRWD3 COPS4 TRIM25 TM9SF3 MAN2A2 GPSM3 RNF40 RASSF2 ZDHHC18 STOML2 CARMIL2 RGL2 PPIA GNAQ TKT GORAB TMLHE MFSD12 GSK3B PTPRK UFM1 VDAC3 RHOA CHMP1B OSBPL1A RNF145 MAP1LC3A CTBS LTBR HDHD3 SLMAP STIP1 CDK19 PTP4A3 PLEKHO2 RBL1 TRPM7 DOK3 GUF1 FLI1 MYD88 THAP4 GIN1 ZER1 PFKFB4 PLIN3 KIAA0319L RPL21 RAB7A SBF1 HPS3 NOC3L NLRP1 PNRC2 VPS50 DHX30 PPP1R12C SP110 PDPK1 KCNE3 KIAA0040 ARL11 CCDC126 RPS27 RSRC1 ZBTB34 TM6SF1 SUPT4H1 SEC14L1 DHTKD1 UBN1 CLASP2 RAB21 MAML1 SSBP2 LEF1 NRIP2 PSEN1 DDX56 IL21R LSS SLC25A19 SPNS1 MPZ USP11 MBD1 SERPINB8 RPS2 RRP1B STRBP STT3B TSC22D4 ILF2 RXRA FCHSD2 MYBL1 BCL10 PPCS UPF1 ITGB3 HS1BP3 TAF1D MEFV HSPA9 NUMB PXN TSC22D2 NKRF PTPN11 PRMT7 IFNAR2 GREB1 MOB3A SF3B6 NFKB1 EXOSC7 U2SURP PGLS STXBP2 PCM1 RASSF7 PRKACA PCYOX1L LRP8 MPG ZBTB33 NDUFB11 PHF10 CFLAR TMSB10 H3-3B PLAC8 TSNAX MRPL58 TCAF1 PAN3 TMPRSS13 WNK1 NPM1 INPP5E CEP83 OSGIN2 COIL SUPT5H USP20 NECAB2 COQ10B BIN2 KCNQ1 TPRKB EHBP1 MAPK1 NIP7 ZNF146 CILK1 FAM78A NRBF2 SCAMP1 GRAMD2B SETDB2 DCUN1D4 RNASEK RASGRP4 PSMD10 PCSK6 CARNMT1 DPH2 UAP1 MYL6 REEP5 ATP6V0C ZBTB45 LSP1 ZBTB5 EEFSEC NOL11 KLHL21 PSMB5 NDUFB7 ST3GAL6 PNPT1 TMEM229B PHF2 BMS1 PPP1R12A PLEKHB2 CD58 TDG HEMK1 GCFC2 CCT2 PACS2 ZFP36 MRPL32 SAFB2 EIF3G TMCO1 LIPT1 RPS19 KIN IL7R UNC93B1 MTX3 NLRC3 FLII TTC27 SMARCAL1 KLHL28 ZNF566 SH2D3C GNAI2 KIAA1143 PRKAB2 S100A9 RAB11FIP1 LRRK2 METTL13 ITPR3 TSPYL4 OR52K2 CARD19 GPN1 CALCOCO1 FOSL2 PJA2 GGA2 TMEM167A MAD1L1 SLC29A1 SHISA9 TSC22D1 DBP DNAJC27 SUPT7L LMAN2 PKIG NOSIP RCN3 DLG1 RUVBL1 PURA NUFIP2 NUDCD1 GAB2 TUBA8 TBC1D20 DRAM1 DGLUCY ZAP70 BAIAP2 UBE2B REXO2 PTBP3 ZNF384 MTF1 PELI2 KPNB1 DPH1 UBE4B MIDN TMEM62 ICAM3 PHF21A TSEN54 PRMT2IP SLK CPNE1 LANCL1 COG1 CUL5 CD3E ARAP1 NRROS SSR3 RGS2 SYNJ1 NARS2 WAPL ZBTB6 ZNF275 STARD9 RPS13 SCFD2 ZNF581 WDR48 SMURF1 WDFY4 MTDH PANX2 OPA1 NOS3 SNW1 PANX1 CA4 EVI5 SIPA1L2 CLCC1 KDSR ZNF267 MAP1LC3B2 RIT1 OTUD5 RUNX3 TGOLN2 SERINC1 SLC35A1 GNL1 RNF139 SLC38A12 SLC12A9 RAD51B SEL1L KLF2 ITK PGLYRP1 SLC19A1 TMEM131L STARD3 SLAIN2 EMG1 MDC1 TRIM8 DDB2 TAF10 PLAUR ZNF117 CYB5A COQ10A SMARCB1 MTHFD1 ITPRIP HGS INKA2 ATP6V0D1 WDR13 DIMT1 IP6K1 FLAD1 DMAP1 TRIM24 RPS28 STOML1 CEBPB DARS1 PTPRCAP NDUFA5 TUBA4A RAB5A RCBTB2 PPP1R18 TC2N HSD3B7 UNC119 SDCBP RHOG RNF125 MDH2 UBTD1 DBR1 MLF2 PREP MAT2B PPP1R2 PAK2 TIMMDC1 CDKAL1 SLC26A11 CLIC1 PRPF19 SLC71A2 DYNLT1 DCAF17 SLC39A6 ERLEC1 SRGN PAIP1 ZNF682 DDIT3 SRSF8 ZNF586 RPL18A TNFSF8 EGLN1 SCCPDH SPTAN1 NDEL1 QRSL1 MXD3 ITGB1BP1 VPS45 SUPT16H RTN3 TUT7 CENPL NTNG2 GLT1D1 MAP3K9 CEP20 VPS52 RPS29 ZNF148 UNG PNKP RERE PGAM1 SDAD1 RNF24 NCOA7 TRIP6 MUL1 PACSIN1 FBXO21 RAD23A PPFIA1 TMUB2 TPRG1L ADGRE2 GPHRA MAP2K3 FKBP1A KIFAP3 THG1L RETREG2 CDK5R1 CARD8 MON1B TFAP4 MYO9B DENND3 ZNF438 PMPCB SELENOT ZNF26 TBC1D3F BCL6 CHIC2 SPN USP34 SRSF2 PPP2R5A ZGPAT DEDD2 ULK1 ZNF302 SNU13 RANBP6 GSTM2 WEE1 RPL32 ZNF808 PIP5K1C DNMT1 GATA1 SLC22A4 IL1R1 BLTP1 PPP1R15A LINGO3 ZBTB40 ZNF550 TPGS1 SQSTM1 TNFSF10 MED10 KCTD7 PRR5L MGST2 ZFAND1 PAM SLC16A3 YPEL3 CNTRL ZNF600 WBP2 ZDHHC9 WDR12 PPP3CC PPM1A SMAD5 NAE1 KDM6B MAP1LC3B TPM4 LYRM7 TPD52L2 USP8 THUMPD1 ZNF616 SSH1 SLC25A37 MEGF9 CHST15 NRBP1 MYO1F SMARCAD1 ZNHIT2 RAF1 CDC50A SETD4 PIP4P2 ZBTB4 COPB2 TAF9 RORA LIMK2 ZBTB41 LRWD1 VAMP7 PYCARD TMTC2 LGALS12 RPS16 MMGT1 DOHH SACS RSPH14 PSMD1 TRAFD1 RBBP7 PSAP DPEP2 MINPP1 PTCD3 LAMP2 WDR19 RCOR1 FAM120C SLC25A26 GEMIN5 DYRK2 SLC35C1 RIOX1 UGDH UBR2 NFYA RHOH CELSR3 SEC23A KCMF1 LRTOMT TLR1 CHTF18 MYL5 CSAD TNIK CFAP97 FBXO31 TALDO1 ZNF232 GSR WDR59 NAP1L4 TRIB2 VAMP8 LTV1 SAMD3 CDC42EP3 GIMAP5 PPP1CA LMLN KLF12 PTGDS PPP1R8 IFFO2 P4HTM WDR41 ZFAND3 PON2 VMP1 CHCHD7 SH3RF3 SPSB3 SIRT7 METTL3 TGFBI SRP9 CTBP2 RNF11 GNG10 PBX4 GIMAP1 ERP44 DCTD EPB41L3 NPL PAK1 DNAJC2 RYK DCTN5 ZNF548 CDC42SE1 SLC6A6 FTL ELP1 USF2 INTS10 OSBPL2 ITCH USP9X CYB5R4 FBXO5 IDH1 GIPC1 TSHZ2 TRAT1 RPL4 SEMA4C RNF169 SRPK2 MED28 OSBPL3 IFITM3 KATNAL1 BTNL8 BCL3 ATG14 TP53I11 UBE2H SNRNP35 PER2 LYAR NCOA4 DPEP3 UBA1 NEU1 SETBP1 LCK RNF167 ZBTB44 CRYZ NIPBL GALNT14 YPEL1 RAD18 DYSF RAB32
